Paper: PMC11100715
Gene lists read by software from the paper's tables and supplementary files (Rummagene). Names were converted to human gene symbols, whatever the organism studied; row order is not kept.

Column: media-1.pdf-0-Species
Genes (8): ABL1 AGT AHR AKT1 AKT2 AKT3 ATR EGFR

Column: media-1.pdf-1-Unnamed_0
Genes (18): AR ARAF ARNT ATM AURKA BCL6 BDNF BRAF BUB1 CAMK2B CAMKK1 CDK1 CDK2 CDK4 CDK5 CDK6 CDK9 CEBPA

Column: media-1.pdf-2-CHEK1
Genes (27): CHEK2 CHUK CREB1 CREBBP CSK CSNK1E CSNK2A1 DAPK1 DYRK2 E2F1 E2F4 EGF EGR1 ELK1 ETV1 FGF2 FOS FOXO1 FOXO3 FYN GRK5 GSK3A GSK3B HGF HIF1A IGF1R RIGI

Column: media-1.pdf-3-IKBKB
Genes (23): IL1B INSR IRF1 JUN JUNB LCK MAFB MAP2K1 MAP3K7 MAP3K8 MAPK1 MAPK10 MAPK11 MAPK12 MAPK13 MAPK14 MAPK3 MAPK8 MAPKAPK2 MAX MITF MYC NFATC1

Column: media-1.pdf-4-NFKB1
Genes (33): NOLC1 NR2C2 OSM PAK1 PAK2 PAK4 PDPK1 PGR PIM1 PIM2 PIM3 PIN1 PLK1 PPARG PPP2CA PPP3CA PPP3CB PRKAA1 PRKAA2 PRKACA PRKAR2A PRKAR2B PRKCA PRKCB PRKCE PRKCZ PRKD1 PRKDC PSEN1 PTEN PTK2B RAC1 RARA

Column: media-1.pdf-5-RFX1
Genes (23): RELA RPS6KA2 RPS6KA3 RPS6KA4 RPS6KA5 RUNX2 SGK1 SMAD3 SMAD4 SP1 SRC STAT1 STAT2 STAT3 STAT5A TBK1 TFAP2A TFRC TGFB1 TGFBR2 TNF TP53 TRAF6

Column: media-1.pdf-5-RFX1_1
Genes (13): MAPK8 PDPK1 RELA RIGI RUNX2 SMAD3 SMAD4 SRC STAT1 STAT2 STAT3 TFAP2A TP53

Column: media-4.xlsx-MES_ATT-Nodes
Genes (71): ABL1 AGT AKT1 AKT2 AKT3 AR ARNT ATM ATR BCL6 BDNF CDK1 CDK4 CHEK1 CHEK2 CREB1 CREBBP CSK DAPK1 DYRK2 E2F1 EGF EGFR FGF2 FOS FOXO1 FOXO3 FYN GRK5 GSK3A HGF HIF1A JUN LCK MAP2K1 MAP3K7 MAP3K8 MAPK1 MAPK12 MAPK13 MAPK8 MAPKAPK2 MAX NFATC1 NFKB1 OSM PDPK1 PGR PIN1 PPARG PPP2CA PRKAA1 PRKAA2 PRKCZ PRKDC PTEN PTK2B RAC1 RELA RFX1 RPS6KA3 RUNX2 SMAD3 SMAD4 SP1 STAT1 STAT3 TFRC TNF TP53 YY1

Column: media-4.xlsx-MES_SIF-Node1
Genes (56): ABL1 AKT1 AR ARNT ATM ATR BCL6 BDNF CDK1 CREB1 CREBBP CSK DAPK1 E2F1 EGF EGFR FGF2 FOS FOXO1 FOXO3 FYN HGF HIF1A JUN LCK MAP2K1 MAP3K7 MAP3K8 MAX NFATC1 NFKB1 OSM PDPK1 PGR PIN1 PPARG PPP2CA PRKAA1 PRKAA2 PRKCZ PRKDC PTEN PTK2B RAC1 RELA RFX1 RPS6KA3 RUNX2 SMAD3 SMAD4 SP1 STAT1 STAT3 TNF TP53 YY1

Column: media-4.xlsx-MES_SIF-Node2
Genes (46): ABL1 AGT AKT1 AKT2 AKT3 ATM ATR BDNF CDK1 CDK4 CHEK1 CHEK2 CREBBP CSK DAPK1 DYRK2 EGF EGFR FGF2 FYN GRK5 GSK3A HGF LCK MAP2K1 MAP3K7 MAP3K8 MAPK1 MAPK12 MAPK13 MAPK8 MAPKAPK2 OSM PDPK1 PIN1 PPP2CA PRKAA1 PRKAA2 PRKCZ PRKDC PTEN PTK2B RAC1 RPS6KA3 TFRC TNF

Column: media-4.xlsx-AC_ATT-Nodes
Genes (75): ABL1 AGT AHR AKT1 AKT2 AKT3 ATM BCL6 CAMK2B CAMKK1 CDK1 CDK5 CDK6 CDK9 CEBPA CHEK1 CHUK CREB1 CSK CSNK1A1 CSNK1E CSNK2A1 E2F1 E2F4 EGF EGFR ELK1 ETV1 FOS FOXO3 FYN HIF1A IKBKB INSR JUN JUNB LCK MAFB MAP3K7 MAPK10 MAPK11 MAPK12 MAPK14 MAPK3 MAPKAPK2 MAX NOLC1 NR2C2 PAK2 PIM2 PLK1 PPP3CA PPP3CB PRKAA1 PRKAR2A PRKAR2B PRKCB PRKCE PRKDC PSEN1 PTEN RARA RELA RFX1 RIGI RPS6KA2 RPS6KA4 SP1 SRC STAT3 TBK1 TFAP2A TP53 TRAF6 WT1

Column: media-4.xlsx-AC_SIF-Node1
Genes (63): ABL1 AHR AKT1 AKT2 AKT3 ATM BCL6 CAMK2B CAMKK1 CDK1 CDK5 CDK6 CEBPA CSK CSNK2A1 E2F1 E2F4 EGF EGFR ELK1 ETV1 FOS FOXO3 FYN HIF1A INSR JUN JUNB LCK MAFB MAP3K7 MAPK11 MAPK12 MAPK14 MAPK3 MAX NOLC1 NR2C2 PIM2 PLK1 PPP3CA PPP3CB PRKAR2A PRKAR2B PRKCB PRKCE PRKDC PSEN1 PTEN RARA RELA RFX1 RIGI RPS6KA2 RPS6KA4 SP1 SRC STAT3 TBK1 TFAP2A TP53 TRAF6 WT1

Column: media-4.xlsx-AC_SIF-Node2
Genes (56): ABL1 AGT AKT1 AKT2 AKT3 ATM CAMK2B CAMKK1 CDK1 CDK5 CDK6 CDK9 CHEK1 CHUK CREB1 CSK CSNK1A1 CSNK1E CSNK2A1 E2F1 EGF EGFR FYN HIF1A IKBKB INSR LCK MAP3K7 MAPK10 MAPK11 MAPK12 MAPK14 MAPK3 MAPKAPK2 NOLC1 PAK2 PIM2 PLK1 PPP3CA PPP3CB PRKAA1 PRKAR2A PRKAR2B PRKCB PRKCE PRKDC PSEN1 PTEN RIGI RPS6KA2 RPS6KA4 SP1 SRC TBK1 TP53 TRAF6

Column: media-4.xlsx-NPC_ATT-Nodes
Genes (58): ABL1 AKT1 AKT2 AKT3 AR AURKA BCL6 BRAF BUB1 CDK1 CDK2 CDK4 CDK6 CDK9 CHEK1 CHEK2 CSK E2F1 E2F4 EGFR EGR1 ESR1 FGF2 FOS FYN GSK3B HIF1A IKBKB IRF1 JUN JUNB MAFB MAPK1 MAPK3 MITF MYC NFKB1 NR2C2 PAK2 PAK4 PIM1 PPP2CA PRKCE PTK2B RARA RELA SGK1 SMAD3 SP1 SRC STAT1 STAT2 STAT3 TFAP2A TP53 VEGFA YES1 YY1

Column: media-4.xlsx-NPC_SIF-Node1
Genes (49): ABL1 AKT1 AKT2 AKT3 AR AURKA BCL6 CDK1 CDK2 CDK9 CSK E2F1 E2F4 EGR1 ESR1 FGF2 FOS FYN GSK3B HIF1A IRF1 JUN JUNB MAFB MAPK1 MAPK3 MITF MYC NFKB1 NR2C2 PAK2 PAK4 PPP2CA PRKCE PTK2B RARA RELA SGK1 SMAD3 SP1 SRC STAT1 STAT2 STAT3 TFAP2A TP53 VEGFA YES1 YY1

Column: media-4.xlsx-NPC_SIF-Node2
Genes (32): ABL1 AKT1 AKT2 AKT3 AURKA BRAF BUB1 CDK1 CDK2 CDK4 CDK6 CDK9 CHEK1 CHEK2 CSK EGFR FGF2 FYN GSK3B IKBKB MAPK1 MAPK3 PAK2 PAK4 PIM1 PPP2CA PRKCE PTK2B SGK1 SRC VEGFA YES1

Column: media-4.xlsx-OPC_ATT-Nodes
Genes (54): ABL1 AKT3 AR ARAF ATM AURKA CDK2 CHEK1 CHEK2 E2F1 EGFR EGR1 FOS FOXO3 GSK3B HIF1A IGF1R IKBKB IL1B JUN JUNB MAFB MAP2K1 MAPK1 MAPK11 MAPK3 MAPK8 NFKB1 NR2C2 PAK1 PAK2 PDPK1 PIM1 PIM2 PIM3 PPP2CA PRKACA PRKCA PRKCZ PRKD1 PRKDC PTEN RARA RELA RPS6KA5 STAT1 STAT2 STAT3 STAT5A TGFB1 TGFBR2 TP53 USF1 YY1

Column: media-4.xlsx-OPC_SIF-Node1
Genes (39): AKT3 AR ATM E2F1 EGR1 FOS FOXO3 HIF1A IGF1R IL1B JUN JUNB MAFB MAP2K1 MAPK1 MAPK3 MAPK8 NFKB1 NR2C2 PAK1 PAK2 PDPK1 PPP2CA PRKACA PRKCA PRKCZ PRKDC RARA RELA RPS6KA5 STAT1 STAT2 STAT3 STAT5A TGFB1 TGFBR2 TP53 USF1 YY1

Column: media-4.xlsx-OPC_SIF-Node2
Genes (35): ABL1 AKT3 ARAF ATM AURKA CDK2 CHEK1 CHEK2 EGFR GSK3B IGF1R IKBKB IL1B MAP2K1 MAPK1 MAPK11 MAPK3 MAPK8 PAK1 PAK2 PDPK1 PIM1 PIM2 PIM3 PPP2CA PRKACA PRKCA PRKCZ PRKD1 PRKDC PTEN RPS6KA5 STAT5A TGFB1 TGFBR2

Column: media-4.xlsx-All_ATT-Nodes
Genes (143): ABL1 AGT AHR AKT1 AKT2 AKT3 AR ARAF ARNT ATM ATR AURKA BCL6 BDNF BRAF BUB1 CAMK2B CAMKK1 CDK1 CDK2 CDK4 CDK5 CDK6 CDK9 CEBPA CHEK1 CHEK2 CHUK CREB1 CREBBP CSK CSNK1A1 CSNK1E CSNK2A1 DAPK1 DYRK2 E2F1 E2F4 EGF EGFR EGR1 ELK1 ESR1 ETV1 FGF2 FOS FOXO1 FOXO3 FYN GRK5 GSK3A GSK3B HGF HIF1A IGF1R IKBKB IL1B INSR IRF1 JUN JUNB LCK MAFB MAP2K1 MAP3K7 MAP3K8 MAPK1 MAPK10 MAPK11 MAPK12 MAPK13 MAPK14 MAPK3 MAPK8 MAPKAPK2 MAX MITF MYC NFATC1 NFKB1 NOLC1 NR2C2 OSM PAK1 PAK2 PAK4 PDPK1 PGR PIM1 PIM2 PIM3 PIN1 PLK1 PPARG PPP2CA PPP3CA PPP3CB PRKAA1 PRKAA2 PRKACA PRKAR2A PRKAR2B PRKCA PRKCB PRKCE PRKCZ PRKD1 PRKDC PSEN1 PTEN PTK2B RAC1 RARA RELA RFX1 RIGI RPS6KA2 RPS6KA3 RPS6KA4 RPS6KA5 RUNX2 SGK1 SMAD3 SMAD4 SP1 SRC STAT1 STAT2 STAT3 STAT5A TBK1 TFAP2A TFRC TGFB1 TGFBR2 TNF TP53 TRAF6 USF1 VEGFA WT1 YES1 YY1

Column: media-4.xlsx-All_SIF-Node1
Genes (122): ABL1 AHR AKT1 AKT2 AKT3 AR ARNT ATM ATR AURKA BCL6 BDNF CAMK2B CAMKK1 CDK1 CDK2 CDK5 CDK6 CDK9 CEBPA CREB1 CREBBP CSK CSNK2A1 DAPK1 E2F1 E2F4 EGF EGFR EGR1 ELK1 ESR1 ETV1 FGF2 FOS FOXO1 FOXO3 FYN GSK3B HGF HIF1A IGF1R IL1B INSR IRF1 JUN JUNB LCK MAFB MAP2K1 MAP3K7 MAP3K8 MAPK1 MAPK11 MAPK12 MAPK14 MAPK3 MAPK8 MAX MITF MYC NFATC1 NFKB1 NOLC1 NR2C2 OSM PAK1 PAK2 PAK4 PDPK1 PGR PIM2 PIN1 PLK1 PPARG PPP2CA PPP3CA PPP3CB PRKAA1 PRKAA2 PRKACA PRKAR2A PRKAR2B PRKCA PRKCB PRKCE PRKCZ PRKDC PSEN1 PTEN PTK2B RAC1 RARA RELA RFX1 RIGI RPS6KA2 RPS6KA3 RPS6KA4 RPS6KA5 RUNX2 SGK1 SMAD3 SMAD4 SP1 SRC STAT1 STAT2 STAT3 STAT5A TBK1 TFAP2A TGFB1 TGFBR2 TNF TP53 TRAF6 USF1 VEGFA WT1 YES1 YY1

Column: media-4.xlsx-All_SIF-Node2
Genes (105): ABL1 AGT AKT1 AKT2 AKT3 ARAF ATM ATR AURKA BDNF BRAF BUB1 CAMK2B CAMKK1 CDK1 CDK2 CDK4 CDK5 CDK6 CDK9 CHEK1 CHEK2 CHUK CREB1 CREBBP CSK CSNK1A1 CSNK1E CSNK2A1 DAPK1 DYRK2 E2F1 EGF EGFR FGF2 FYN GRK5 GSK3A GSK3B HGF HIF1A IGF1R IKBKB IL1B INSR LCK MAP2K1 MAP3K7 MAP3K8 MAPK1 MAPK10 MAPK11 MAPK12 MAPK13 MAPK14 MAPK3 MAPK8 MAPKAPK2 NOLC1 OSM PAK1 PAK2 PAK4 PDPK1 PIM1 PIM2 PIM3 PIN1 PLK1 PPP2CA PPP3CA PPP3CB PRKAA1 PRKAA2 PRKACA PRKAR2A PRKAR2B PRKCA PRKCB PRKCE PRKCZ PRKD1 PRKDC PSEN1 PTEN PTK2B RAC1 RIGI RPS6KA2 RPS6KA3 RPS6KA4 RPS6KA5 SGK1 SP1 SRC STAT5A TBK1 TFRC TGFB1 TGFBR2 TNF TP53 TRAF6 VEGFA YES1
